Paper: PMC12286862 (part 2 of 4)
Source: Rummagene, which extracts columns of genes from supplementary tables. Genes are given as human symbols even where the study used another organism, and not in the table's order.

Column: 41586_2025_9141_MOESM7_ESM.xlsx-HEK293TwtvsHEK293Tegfp-gene_name
Genes (2245): GLRX2 TENT2 PORCN SNCG ZMYND8 NSMAF RHEBL1 CHST9 SPATA31G1 GPR156 ZNF10 TTC32 C1R PKD1L3 AXIN2 ZNF813 DCAF10 EVX2 INHBC ITGA11 HEATR4 F13B GRB7 PRUNE1 MMD HSD17B6 RAD51D CD247 KDELR3 SBSN TNXB MRC1 FNDC7 ANKRD34A GRID1 TADA1 ARHGEF38 DLX4 MSL2 SLC6A12 GADD45G MARVELD2 RPGRIP1 SSC4D ZMIZ1 STN1 TMEM177 GTF2IRD2 CHST15 DKK3 CENPB TNF NR2E1 SEC24A ASB5 MGAM2 PPP1R18 CSAD JDP2 TNKS2 ADAMTS4 USHBP1 MYO7B ALPP NDNF ORMDL2 BTN3A1 NAP1L3 NTS MYLK3 CEP85L PLEKHA2 EEIG2 CCDC116 NYNRIN ATOX1 TIGD7 ROR1 SMIM14 ZNF750 SPX RNF128 ISM1 MYOM2 ZNF641 ARHGEF33 CA14 LMX1B A4GALT PKLR ART4 PLEKHD1 VWCE SCN2B SLC7A7 CTSK DR1 IRAG2 GOLGA8R GLIS1 TMEM117 GRIA4 SHROOM2 ATF7 RFX6 BTLA FER1L6 SHC1 ZNF449 FRMD1 MEST GAP43 ESPNL JPH1 CLMP PDE9A EFNA1 MAP3K7CL ADM KCNJ2 CDS1 RWDD3 SPEG MAT2B CCDC30 EPOR FBXO16 ERMARD RGS3 ZNF831 SCARA3 MAB21L1 GOLGA8H ASF1A ZNF517 ZNF425 E2F1 TTC9C FRMD3 EXPH5 ABCA12 CPEB4 PAQR9 LIN54 CCNJL ANGPTL1 SLC6A6 SLC16A9 SLC35B4 ST6GALNAC3 NUDT10 ARL4C SH2D6 THBS1 DUSP14 NCR3 LRRC71 BLNK ARHGEF4 CERS4 GRAMD2A IFITM10 FLACC1 RSPO2 ZNF516 GIMAP8 METTL27 SHBG MPZ SLC35E4 DLG4 MEIS1 CELF3 PTHLH ALX1 PIGM TSHZ3 SDCBP OSBPL5 CHRNA1 EPHB6 ZNF764 GIP TRPV1 METTL25B DLL1 TBX21 HAAO SCRG1 SH3PXD2B MOBP SIPA1 C13orf46 SLC16A7 ZNF684 TSPAN14 NMUR1 ZNF846 CPA5 MIGA1 RMDN2 SERPINE1 REV3L RFESD PROZ ALOX12 ZNF799 CELSR2 E2F7 S100A3 MAML3 CABP4 DUSP13B ATP1A2 ZDHHC11B SEMA7A SLC22A15 ZNF219 EED TMEM87A CCDC61 C2CD2 PDCD1 LAX1 RNF113A KCNAB2 KDM4F FRZB NPPC PPP2R2C LPCAT1 FANK1 BRD3OS CYGB PXT1 POU3F3 CACNA1F SMYD1 FOXA1 TSPAN18 DNAAF1 THBS2 CR2 GRK5 NUTM2B ST3GAL1 SLC25A18 DYNLT2 SALL1 BAZ2B DUSP7 HTRA2 SFN FOXH1 SMPD3 ARSG ERVW-1 CTSS ALS2CL TTC9 FASTKD1 GARIN2 ZNF705A CERT1 TFCP2L1 EBF1 COL16A1 VPS33B SLC39A1 PPOX STAT5A RPS17 LCP1 TGS1 MMRN2 CYP2U1 COL9A3 CORIN ST7 NKX3-2 BTN2A1 BLVRA CAPN8 GJB2 AXL ZC3H12D SERPINB9 PIP4P2 LSP1 OTULINL BRD4 VSTM5 IRF6 POGLUT1 C3AR1 ANO9 TTLL6 C7orf33 PGBD1 LSM1 RHCE ZNF607 NFKB1 DNAH10 TENT5A ANAPC10 CHD2 MYOZ1 RRH KIAA0040 RAB30 SLC25A35 CSTF3 PPM1J CAMK1D JUND PPP1R3A DSG4 GLCE GGCX PRND SLC27A3 COLEC11 MYC GPR179 TBX3 SUSD5 MXRA8 PRDM1 SLC23A1 VASH1 SLC16A4 ALDH1B1 HFM1 LCK PLXNA2 NR4A2 C14orf132 PLEKHG4B RAB3A SYT9 SHISA4 KCNMB3 HPD LZTS1 ANKMY1 RHOB RAPGEF5 TMF1 ATG3 KCNK13 GFI1 CCN6 ZBTB20 CD80 NEURL1B CXADR REELD1 CAV1 NRTN LURAP1 AMPD1 KCNC1 HOXC6 CPNE5 CNTD1 MYH15 RARG GFRA3 CD99L2 ATF7IP ANXA9 FMO5 CATSPERE LRRC39 TNKS EGFR PEX6 RAB6A SLC6A13 PRSS33 MKRN2 ZNF473 GOLGA8O TLX1 TBCC ADCY10 AOC2 EMX1 DRC1 EMILIN3 SP7 RPS6KL1 TEX46 MTHFR CC2D2B PLXNB3 MMRN1 SYT8 S100A4 WBP4 NOL6 IRF8 TBC1D24 ZNF280A MYRFL OPA3 HEYL CYP26A1 EFHB EDN3 PRRT2 USH1C MOK SCNM1 MINPP1 TPBG RNF11 PXDNL ALLC MYLK4 ST6GALNAC6 COL1A2 SP6 ZMYM3 PNMA6E TFAP2C USP45 PROC CPA2 SPTB PRAC1 GABRR1 ARHGAP4 AOC3 MMP17 LRMDA LDB3 HOXB1 NPR3 CLMB SMAD9 CCDC191 SAMD5 ZNF398 RTL9 ZFP90 LRRC20 ARL9 ATOSA IFT74 GNG5 PLEKHG3 VPS45 PLB1 H2BC21 ATP12A TTC23L GASK1A GABBR2 ITGAM PPP1R26 NPTX2 PAK3 RNF135 HPS5 BAG4 COMMD1 MIER1 SLC4A9 GALR2 IFT56 C1orf185 ELMO2 MEIOSIN BBS4 DNAJB1 FBXO8 DGKH EPHA4 GGT5 OMG ITGA1 FAT2 TNK1 MYL11 CLDN1 COQ10B HID1 HOXC12 TTBK1 GPSM3 C1orf116 SLC25A34 SYN1 ARHGAP44 SNPH ZSCAN5C ARHGEF40 ETV7 TRAF5 CNOT4 PLAC8 CAMSAP2 SHC3 MATCAP2 SEC31A ENPP5 ATOH7 IL22RA1 DCDC1 HOXA1 DLX5 BRS3 PPARGC1B ANXA4 RGPD8 NPY1R ZNF32 ABCB6 ESAM CNPY1 ATXN7L3B CNTNAP1 FOXG1 PNMA3 FBXL8 IGIP CHST12 ATP1B2 MIXL1 HFE ROPN1L KAZN ZFP69 ISLR2 NGFR CREBRF LNP1 MYOZ3 COX20 LBX2 ATL1 LGSN FOXD4 NOL3 WFS1 HOXB3 HIPK3 PKD2L1 ACAN TMEM217 SYT6 CYBRD1 PTPRB KDM5B ZNF816 SERTAD2 MMAA GCM1 RNF111 VLDLR PAG1 KLKB1 RASA3 RIN2 TRIM54 FAM227B CHDH WDR88 RNF103 LENG9 LAMA2 MORN3 PBLD DUSP18 MGARP FMN1 CBX2 KLHL15 GRM1 PEAR1 CCNJ RFPL4B CCR7 HDAC11 ITGB1BP2 PHF11 GIPC2 COLGALT2 RASSF9 KCNK1 DUSP16 TREML2 PRELP PEAK1 CCNK HORMAD1 MYB ASTN2 HLA-DMA HOXC11 SETD3 GCNT4 ZSCAN16 ARHGAP8 CHD9 KIAA2012 VTCN1 ARID4A DRC11L LRRTM2 TMEM271 TMEM237 CCDC78 RHOC SLC6A9 ADAP2 SMIM43 MECOM TMEM44 NPIPB2 HELZ2 IL16 NUP210L VGLL4 QRFP ESR2 IL12RB2 ZNF224 TRAPPC6B IQUB WFIKKN2 GRIN2B MYPN ZNF41 CARMIL2 TFPI2 RUFY3 GARIN5B WSCD1 CD38 BCAS1 CFAP141 AKNA CRLF3 YBX2 FIGN SH3RF3 CRISPLD1 CD4 SLC26A4 ENKUR TUBA1A BMF JRK MVP ZNF879 ENPP7 ROM1 IL20RB ZKSCAN4 ZNF554 PPM1D PLIN2 EFCAB8 ERVH48-1 AFAP1 RBM47 ZNF823 PEAK3 GARIN1B OPN1LW SRPX PLEKHS1 NRIP1 ALX4 CLDN12 EZHIP IGSF11 IMPA2 ADAMTS3 NDRG2 THSD1 DPEP1 ERBB3 RNF151 BCL6B MPP4 CHD3 NUTM1 WDR6 FER1L5 CRYAB FHOD3 PALMD ZFP37 INTU NSMCE3 CTSZ MGME1 ZDHHC23 PCYOX1 GUCY2D HOXC13 UNC13D CMYA5 FBRS CLYBL C9orf72 TRAFD1 NKX2-5 SECTM1 RORC FOXJ2 OVGP1 CALHM5 APOBEC2 DOC2B BAMBI SH2B3 TMEM41A LRRC41 RD3 SERTAD1 TGFBR2 ANKRD33B HCAR1 ADAM19 MSH4 RC3H2 SLC26A2 PRR14 TERT PIK3CA SSC5D SYT7 CBX4 ALPK3 ATP6V1A TMT1A ESYT3 CIDEC PURA FAM227A CDH1 INHBA C1orf54 ZNF341 TH HK3 RREB1 ESRRB NIPAL1 PKIB RGS11 PTPN6 ENPP4 TMEM88 SCAND3 MPIG6B CMTR2 TP53I3 TIGD5 RGS4 ARHGEF37 BBOF1 FOLR2 ADAMTS15 AIFM3 IGDCC4 PTGDR2 FAM86B1 SESTD1 NIM1K CGRRF1 FAM43A TKTL1 HDIP1 SLC35F3 ASAP2 ARRDC3 GPR176 CAPN3 SOX2 H1-6 FGFBP3 CFAP210 AGBL3 ZNF214 SLC45A2 COL10A1 SAXO5 NR4A3 HOXD9 PCBP4 ANKRD40CL KLHL10 RGS9 SOSTDC1 CD200R1 PRDM2 FBXO6 PLAC8L1 TMEM236 RFTN2 PSME3IP1 PRR33 RWDD4 HBEGF PDGFA C5orf63 TTLL1 PTPN7 CDH5 RESF1 SPAG6 PLS1 CRIP2 TEKT2 SAP30L CCDC170 P2RX3 CTXND1 PNMA5 PLPP7 ERC1 DSG3 CAGE1 TCF4 MTMR11 LRP2 SPEF2 CTCFL PRCD SAP30 ELFN2 OPALIN VSIG10L NCOA3 ZFP36 CHRM5 HRH4 C16orf54 STARD13 PRSS35 ITGA5 GLT8D2 EEIG1 PON1 NDUFAF7 SATB1 RHOH GCNT1 SLC16A3 MEX3B MXD1 LSM14B GPR37 RASSF7 KLHDC1 PTER TFE3 TSPAN1 SLC17A9 KDM4E KSR2 DBNDD2 QPCT CX3CR1 RHOBTB3 ATG13 PIP5K1C F11 MAP1LC3B2 PHF13 TUBB1 CDKN1C PHF10 KCNG3 TULP2 TBX15 HDAC9 SEMA3C TUSC1 NPAS3 GPR153 UROC1 CHMP7 TRPV2 NSUN6 DDX60L TRIM6 PRSS21 TCEA3 LMOD2 GGT6 ZNF487 GCNA KIF21B MAP3K19 ABCC8 DNAI4 USH1G KLHL28 ZNF608 VEPH1 KLF10 SYK PINLYP GPD1 ZAN TIMP4 SLC10A3 DLX2 CRB1 KATNA1 MTRF1L INSYN1 HERPUD1 TMEM170B RETSAT LRIT3 YPEL4 TP53INP1 RAPGEFL1 TRIM32 C3orf38 MAFF AGER S100P IRX6 SRMS NECTIN4 FOXO4 ZG16B UBTD1 DHX29 SHLD3 DFFB ERFE SLC25A21 ERCC6 TIGD3 TMEM40 KCNN3 TMEM132E STAC3 ZNF221 ZBTB7B ANKRD29 RBM27 BTK TRIM72 TCF19 COL2A1 ARHGEF28 SDHAF1 LPAR1 CREB3L4 CCNT2 TNS3 POU5F2 SENP1 MTTP EVX1 LRRC40 LBX1 SIAH1 STAT2 TMEM200B TNS1 SHOX2 MED19 ZKSCAN8 POLR2A IZUMO4 SLC2A4 TF MOCS1 TMEM250 DNAJC1 SPANXN5 ITIH2 DNAL1 SCARA5 DPYSL5 LPL SH2D3A PLXDC1 ACTR5 ARHGEF10L UBA7 TSC22D2 PIK3R3 SLC38A5 S1PR5 RPRD2 DAB2IP LRRC3 GPX8 TOPORS GPER1 APOM AMZ1 FA2H CYB561D1 HIP1 TRIB2 DCST2 BCL2L15 CEBPB RMI1 SYNPO2 SPTBN5 PJA2 HOXD13 MYO3A MIP CRYBG1 ATAD3C PITX1 SIDT2 CNR2 HLA-DMB CFAP95 POU3F1 CYP24A1 PEX3 ST3GAL3 HOXB4 DNAJC2 DNAJC12 TRIM46 CASS4 CTAGE1 GLYAT GDF15 DRC8 BICRAL SECISBP2L EFHC2 ARMC12 HOXD11 PROK2 HESX1 SIRPA DCAF4L1 POM121L2 GSTCD GNAZ LPAR5 HSPA12A ENO2 SYTL2 P2RX1 TAS1R1 FKBPL DNAH5 EGR1 ABCC11 ZMAT1 APOLD1 BHLHE40 EN1 CFAP184 H4C9 PGBD5 ZSCAN31 SERPINE3 LHX9 PGBD4 AQP4 CDKN2B HSPA1B CHRM4 CORO1A RINL AGAP5 ADAMTSL1 PKNOX2 ZBTB26 RNF144A NECTIN1 INSIG1 SLC2A3 POMGNT2 H3C1 ELAPOR1 PHF24 MLLT11 PRR13 ABTB3 TIMP3 HTR6 LTB PIANP NAA80 RENBP HDHD3 KANK4 NOS2 REM2 ICOSLG INSR CDHR1 KIAA0513 SPATA21 PHACTR4 NCF1 IL18R1 FAM89A GABRR2 FAM241A RMND5A KDR AVIL C1S MYH3 BKGD PKIA DEGS2 OLFML2A COL20A1 CDC50A SLC35G2 H2BC6 PTX3 MYLK KBTBD11 ZNF30 PIGL ZNF836 RGMB TRIM21 RPRM GABARAP ELAPOR2 USP31 FITM2 PARP9 ZFP14 HOXB6 HMMR TLX2 SMCO4 MAP3K12 AP3M2 RADIL MCF2 BTN3A3 RSPH4A GOLGA8N ZNF827 CDKN2C CUBN GPC4 RAB13 CARMIL1 ABCC3 OSTM1 PRAG1 LRATD2 CUEDC1 TMEM74B ZNF385A NKD2 SGTB FGD6 PRR5L EYA3 CPA1 ABCC12 IQSEC1 ALOX15 ST8SIA5 NEUROG2 RAMP2 CDKN1B KRT10 FRYL ZFP92 PUS10 FBXO21 FZD1 H2BC14 CRAMP1 CLP1 TUB MYOM3 NANOS3 CCDC184 NHLH2 SPDYA PMP22 ALB ZIC5 ANKRD18B TIGD1 ZNF471 MKX TAPT1 FOLR1 ZFHX3 BRINP3 NR2C2AP NOTCH4 TMC4 NAIP DLG2 BORCS6 MGAM CLN8 BPIFC SCPEP1 PTAFR MMP19 VWA7 FSD2 ELP4 SCNN1A HSPA6 LRRN4 SMAD6 DNAJB13 PNMA6F KIAA0825 PROX2 TSPAN15 DCHS2 USP44 RFX3 ZDHHC13 CCDC7 FAXC HIGD2B H2AJ LEFTY1 PHETA2 TTC34 CD226 MYBPC1 PNMA8A EYS KANK2 STAR TAC3 BACC1 CATSPERT GPR173 UCP3 GNG11 EFCAB14 IDI2 TG ATG9B DET1 NSG1 TLCD4 HOXA10 FGF8 FUT3 CHAC1 ST14 GANC LRIF1 H4C14 CBX8 SWSAP1 VSTM4 PEX5L CYP26B1 CPA4 PDE7B B4GALNT2 LRRC7 AP5B1 CENPI PNLDC1 KLHL25 F2RL2 C3orf70 PSMC2 SLC38A2 RIOX1 LRFN3 KLHL13 NHSL2 PEX11A OTOA EVC TEK P4HTM COX7A1 C2orf72 ANXA2R ELP5 PELI1 ADRB1 PLCL1 ZNF71 ACP5 TBX18 BNC2 CREBL2 DAND5 PKDREJ FZD8 ISL1 TAF13 XKR8 PAPPA2 BTBD3 SLC5A11 ARID4B PAK6 TSLIG2 BST1 WNT3A LRRIQ4 FAM167A PLEKHA6 GOLGA6A SLC29A2 TAFA2 SPATA9 HEY2 S100A5 MTCH1 MMP14 VRK2 FCGBP CLIC5 WAS ASGR1 MGAT5 SDCCAG8 CPOX PRMT2IP XPA FLRT3 RASA2 SHISA7 AMBRA1 NLK UNC5B SLC35D1 ADAMTSL4 NUDT18 NAPSA ARRDC2 HOXC10 LINGO1 CHIC2 NR5A2 PIK3CB ZBTB42 MYOT CACNA2D4 RAB20 MPPED1 SAT2 ZBTB4 ATP6V1G2 DYSF DAGLA CGNL1 DCT SGK2 MIPOL1 CBX7 USP51 AAK1 MFHAS1 LRRC66 C2orf78 JMJD4 FOXO6 NHLH1 C9orf43 CHD8 RARRES2 UNCX ANKS6 CDKN2D SIRT1 OTOG CDH12 TRIP10 WDR7 TSPYL2 MAST3 TDRD1 DQX1 PPEF1 CCDC122 TBX2 TMEM102 JAM2 PRSS12 NR2F2 TINCR KLHL14 ZNF287 SLC18B1 RDH12 CAMKK2 RIPPLY3 NR5A1 NDUFC1 HOXC9 NKX2-1 VPREB3 OPTC ZBTB38 NTN5 C2orf66 ZNF77 CAVIN1 WHAMM PRKX ARID1A HOXB2 ZNF232 FNDC11 CLIC1 EHD3 ST6GALNAC1 PRSS22 RELL1 SFRP1 KLF11 LYSMD4 GOLGA8M STARD8 PAQR4 RNF152 KLF15 PLEKHG6 PRKCQ VAMP5 TTC6 ARHGAP31 MSX1 SPN ATP2A1 FBXW4 EP300 KIT NEB PLEK FZD10 TMEM272 PIK3CD TET2 HOXD8 PRRT1 WNT7B TMC2 SP8 SCUBE2 ARRDC4 BTN1A1 SLC26A7 SOCS4 EEPD1 ITGA10 VPS54 PHF21A GPR19 LINGO3 ZNF891 VGLL2 ZNF410 STARD5 PCK1 TMEM51 ZNF250 RYR3 N4BP2L1 EPN1 USP47 CRYGD MED13L PELI3 UNC5CL SAXO1 TZMP1 FOXD3 EDARADD ZNF488 IRF2BPL IMPG2 WHRN SUSD2 SLU7 MYO1A ADGRF3 AMHR2 GARNL3 TRAM1L1 TAF12 ANKRD22 FAM20C LCA5 RAB3D LRRC19 MUC1 PPP1R14C BRME1 ZNF443 AMIGO1 ATP7A EPC1 SLC35G6 SCG5 TRIM56 CCR4 CCND1 BEND4 SLC30A4 SMTNL2 MCIDAS SMCO3 SNAP91 KCTD19 VIL1 LY6G6C ZNF320 PTGES BSCL2 SPATA1 CCDC62 DRC10 DMGDH CD70 CA4 OTUB2 SOX15 TBX19 SCG3 ZNF185 BNIP5 VIRMA FGD2 AK5 FGD1 IER5L ITIH3 C2orf42 RPS6KA2 GRAMD1B SHISAL2B TEX19 POPDC3 C12orf60 FZD4 DUSP4 TMEM41B FURIN BCL2L14 SLC9B2 PIP5K1B ADCYAP1R1 C5orf34 H2BC9 PLCB2 TNFSF11 CALCOCO1 CELF5 FGD3 B3GALT2 NTRK1 NPR1 NEUROD2 TMEM74 CRAT MYL12B IQSEC3 RNASEL ABLIM2 AVPR2 TRIM29 NR4A1 ITIH6 YTHDF2 NLGN3 ACTR3C SHC4 ACACB TET1 ITPKB PAX2 EVPL LTN1 SUSD4 EMP2 PPFIBP2 NKX2-8 INO80D ITGB7 TRIB3 C14orf93 MANSC4 NPTX1 TNS4 NFYC TRIM68 MMP11 KCNG1 FLT3 BCL7C UGDH H3C11 LEFTY2 RECQL MYBPC3 S100A2 CYP1B1 CCNA1 CXXC4 EDA TMEM150A FAM120AOS GPR142 TRABD2B TNNT3 SPOCK2 IRX5 TMEM187 ACTA1 ZNF319 DSG1 TIFA MEP1B SIDT1 RHBDD3 TBX4 SETD1B CCDC89 THAP2 CILK1 CA5A IL23A SPATA31H1 RTL6 VAX1 HEATR9 KCNJ4 ADCY1 SYNGAP1 SLC36A1 HOXA11 EFCAB12 MCHR1 AQP3 IL32 GALK2 SLC16A14 ZC3H13 MPP3 HSPA1L ELAVL2 CLEC18B CALCR PRKCH CACNA1I SRGAP3 M1AP TRIQK CAPG ZNF12 KCNRG MIDEAS SYNPO2L ULBP3 C1QTNF6 GLI2 SERPINF2 ABCC9 DTX3L PRR22 TRABD2A LPXN HOXB8 PRRX2 COL3A1 SNX3 TCEAL9 LRRC37A3 APOL4 LAPTM5 WBP2NL ADGRD2 EPHA10 ST8SIA2 BCHE CDKL4 GATA4 GNG3 RAPSN NIT1 DAPP1 LRRN4CL CHD9NB RNF103-CHMP3 XYLT1 LDAF1 BIRC3 H4C1 RAB42 TRAF3IP2 NPY5R ADGRG5 DNTT ST6GAL1 KCNJ11 ISM2 RBBP6 PRDM15 WWC1 TXNL1 HOXD12 B3GALT1 ZEB2 CDKN1A RBM20 SLC9A1 CD101 GPR183 SPMIP3 TWF1 NRG2 ZC3H12A ASPRV1 LTBP2 PLAA MEIS2 AJUBA LHFPL4 DUSP19 ANKRD12 APH1A AOX1 GPRIN1 SIM1 HOXA7 TGIF1 INHA SOX12 AMER1 SLC51A DLEU7 LY6G5C ARHGEF10 PHETA1 EFCAB5 RAB2B IL11 MYOF CREB3L1 WNT2B DCLRE1A PDK4 DENND2D MAPK10 MTMR4 F3 HS6ST1 PMEL CIROP DLX1 SPTSSA VAV3 CLIP1 ZNF785 COASY SLCO2A1 OTUD4 SMOC1 KRT28 MED7 GPR45 ZNF281 HES1 GDPGP1 MRPL46 SLC16A11 LUZP4 POPDC1 ABCA1 CRHR2 PIERCE2 LCT C1QTNF12 OTX2 CD24 BDH2 GDF6 ZNF571 NLRC4 ZBTB14 OSTN HOXB7 AHRR CD300A ZHX1 SYT17 DMP1 TMEM169 ABI3BP ZNF143 TLL2 SLC29A3 CFAP46 ITIH1 ACRBP ZSCAN26 ALPG SMIM10L2A OPN4 STK38 FOXP1 PPIP5K2 UTS2B ZNF654 C4A KLF14 HTRA3 BNIPL SESN2 MATN3 SGPL1 SEMA6C IKZF1 HEATR5A LOXL3 NTNG2 IPCEF1 CDR2L TRANK1 IGSF6 MINDY1 RASSF2 F2R GAB3 RTN4R EVA1A OGDHL ITGAL C1QTNF1 PRIMA1 UPK1B DNAJC5G CEACAM19 ATP2B3 LTA ANKDD1B MCF2L WNK4 MTRFR FILIP1L F8 C1orf162 SMIM10L2B PICALM APBA1 FST FILIP1 HUNK TAPBPL P2RX4 BCL9L ZFPM1 ZNF157 CCDC9B USP33 PITX2 PAX5 NCK2 SCN1B HEXIM1 AKR1A1 APCDD1L PLBD1 POLR2J2 LIMCH1 RUNX2 NKD1 LST1 LAG3 BCL2A1 IRS4 BRSK1 ALDH8A1 TRPM6 TYMP ZKSCAN3 DOC2A FXR2 ELF1 MBP KCTD11 RAB33B TMEM37 H2BC3 PEX13 BAHCC1 GAD1 NFE2L2 FAM131B BOLL S1PR1 NRARP IGFBP4 ZNF704 TTC24 GNMT PXDN COL17A1 PEG10 TRADD ABHD6 WBP1 TYW5 C6orf132 MEIG1 TNRC6B OSR1 SLC8B1 CD36 NPC1L1 ADAM12 ARHGAP30 BMPER PIPOX FAM174B COPZ2 HEMGN RAB11FIP5 ARL3 FOS PDZD7 ALOX15B ITGAV CHRNB1 SCD5 SSTR2 ENO3 ANXA1 FAM110A ZFP36L1 NLRP9 NKAPL LIMS2 DHRS2 ID2 IL17RE MOB3B KCNH6 RWDD2B HECTD2 TIPE2 FUT8 SLC9B1 PTPN22 GNAO1 ZNF45 TAGLN TSHR TRPM5 MFAP3L CILP ACCS RCOR2 PFKP AGL KRT8 ENG TNNI2 ZC3HAV1 RDH13 DIRAS1 ZFHX2 SYCE1L SLTM CARD6 SYDE1 ECHDC2 SV2A TRHDE EGR2 NCKAP1L HARBI1 HOXB5 JMJD1C PWWP2A ULBP1 ZCCHC24 MAGEE1 PRAMEF12 PPP1R16B GARIN1A CRTC2 ADAMTS7 ERVMER34-1 HMOX1 PRR11 CD2 TOGARAM2 TMEM220 INHBE PPP3CC ZNF333 CTDSPL C1orf74 PHOSPHO1 UMODL1 HSF2 AIMP1 ZBTB41 B3GAT2 LGI1 FRRS1 RASGEF1A LRRC1 CDH24 LDLRAP1 ERBIN HOXB13 PIWIL2 KLHL41 GRHL3 SFTPB MANSC1 GATA1 SLC25A12 ZNF217 PTGR2 ACTRT3 CXCR4 JAG2 CCNP CISH BORCS5 PIK3AP1 RIC3 EOLA1 POU5F1 DNAH2 FIGNL1 MEGF11 CFP CGAS PCGF1 PLEKHF1 FGF11 DTX3 STYK1 SELENBP1 TSKU FOXJ1 POU2F3 POPDC2 PRPH2 NFAT5 EBF4 BEST2 SACK1F FUT4 JAK3 NXPH3 GOLGA6L7 SKAP1 IGF2 ACOX1 ERP27 UNC79 CCDC80 DENND1B MAP7 CCDC180 TIPE1 CHMP1B HOXC8 CCDC17 RASD1 H1-2 EEF2K ZNRF2 KCNK18 SHISA3 INSRR SLC39A2 ATOSB MOGAT2 TOP3B PUDP ZSCAN9 AP1M2 PRSS3 CD109 SRL HSPB8 SKIDA1 FREM1 H2AC25 GJB1 C1orf53 ACMSD CSRNP3 SCN11A IGFBP6 BGN CDHR4 ASB15 WDR49 ZNF624 FBLN7 FMN2 CLDN7 DOK1 MAIP1 KCTD12 IQCN PAPLN POLR1G RNF212B ZUP1 DNAH12 PIP5K1A PAX6 DLL4 CFLAR FES RHPN2 RGCC CEP44 ZC3H8 KCNIP2 ASNS SLC7A8 ADGRB3 DEDD SPPL2A LRR1 ZNF862 CFAP43 ZNF436 STYXL2 GALNT12 ZNF644 KRT24 PLCH2 PLAC9 TRPM2 ZBTB6 RHOD NFE2 DGKA CGN PCDHGC3 MSS51 DDAH2 ZNF699 LRFN4 CIART DOK4 WTAP FRMPD1 ADGRF4 ZFYVE26 EXOC8 DNAJB4 ST3GAL5 SEZ6 ZNF490 TFPI DNAAF9 CHST10 HNRNPU KCNN4 FGF22 GATA3 LYPD6 FCER1G RSPRY1 OTUD7B ANPEP KLF13 CACNA1G ZNF75D GFPT2 COMMD3 MLYCD USP38 ADPRM SGSM1 STON1 FAM107B FRMD8 RAP1GAP2 RNF168 FNDC5 MCM9 ZFP1 FAM156A ITGA9 BCL6 CCR10 TRIM23 ECM1 AQP7 PCYT1A SERPINI1 XYLT2 NEK7 MRPL17 TUFT1 KBTBD3 LRP8 MAGIX NRXN3 STXBP6 ZNF792 CCDC106 MAPK7 SYTL4 FKBP5 RUBCN ANKRD65 OSGIN2 CNNM1 TRARG1 FNDC1 SLC26A5 SHANK2 ZNF738 HNF4G ABCG1 L1CAM DHH ESRP1 ERCC6L IFFO2

Column: 41586_2025_9141_MOESM7_ESM.xlsx-HEK293TksvsHEK293Tegfp-gene_id
Genes (1707): SORBS1 TMEM51 HSD17B1 HOXC6 FAM3C GLS2 CDKL3 TTC9C GABARAP SRPX SLC22A15 RNF145 HMMR PLCG2 INO80D OPALIN ID2 DSG4 HOXC9 UNC13D ALPG PLIN2 HLA-DMA MYOF NTN5 PRSS22 FER1L5 ARHGAP29 ZCCHC24 PAQR5 ZNF689 FOXG1 ETV7 TMEM236 KATNA1 CHD5 CX3CR1 MBLAC1 KLF13 TRIM6 RCOR2 OTULINL CDS1 PPP3CC BLVRA RBM27 LGALS2 GPER1 KLF4 UBASH3B NEURL1B ENPP7 TFAP2A LSP1 CORIN MYLK P2RX1 ITGB1BP2 MMP11 RIOX1 SPRY2 TTC24 GNRH2 ARHGAP18 TEKT2 ZBTB14 DCT AIFM3 ERP27 IRF2BPL ATOH7 TNXB GPATCH3 DHH LUZP4 RENBP GOLGA8M ATP6V1G2 HOXB13 CNTNAP1 ALB TBX4 SMARCD3 WDR49 MIP COLEC11 CBLB PXDNL LRRK1 BICRAL STEAP1 LHX9 TBX18 RNF113A ANXA9 TNNT3 MYT1 NCEH1 FXYD6 NPR3 CYGB ESRP1 DQX1 ADAMTS4 USHBP1 FUT3 PIK3CD MTRF1L CCR10 IRAK3 NLGN3 AKAP1 CD226 B4GALNT2 ZMYND10 ZNF641 FURIN C2orf72 KCNA2 H1-6 MPIG6B PROX2 IRS4 PLBD1 ADAMTS20 C12orf57 CCDC180 FIGNL1 EGR3 AVPR2 CALCR GTF3C6 EBF1 HOXA7 CXADR TRAFD1 EFCAB5 DUSP18 LBX1 GABRR2 SLC6A12 NRG2 PMEL ARMC12 DLG4 LRATD2 SPATA9 FOLR2 SIM1 HFE ECHDC2 ARL9 PEX5L C2orf15 JRKL RBM47 IL18R1 MVP LRRC37A3 SECTM1 GDF6 RAB20 POU3F3 ITGB7 PRRT1 LOC122455340 MYO10 FGF22 DNAH12 BPIFC MAP3K7CL ZFP36 ACRBP CHRNA1 KCNIP2 GABBR2 ESAM RINL FAM89A RAB3A UBXN1 FOXP3 WSCD1 DGKA ZNF418 MFAP3L ACTA1 TRAPPC6B KIF21B ST3GAL5 REEP1 PTPN7 ALDH8A1 SPDYA INHA ALOX12 KDM2A FCER1G PLEKHA6 ZNF688 PCDH1 ZNF32 NIBAN1 STON2 MMP19 INSR RASSF8 PRIMA1 ELFN2 APOBEC2 NOL4L MYH15 SSC4D PDZD7 MOBP C4orf46 NRCAM N4BP2L1 SETD3 TRPM5 ANO4 BAZ2B PHF23 AMPD1 ATOSA GATA1 PHF13 SNAI2 C2orf66 ZNF485 VEPH1 SHISA4 C3orf38 SYTL4 KRT24 LAPTM5 ITIH1 YBX2 ANKLE1 MAFF NXPE3 CCDC154 SLC10A3 IQCN ADAMTSL4 SNCA PAPPA2 CDC42EP3 EVC LRRC71 CCDC89 SLC40A1 CCNJL TMEM74B CCDC9B EN1 OAF NR2F2 LRRN4 MYLK2 ABCG1 GLI2 SMIM14 PRR14 AP1M2 GDPGP1 CGAS IDI2 HOXB1 TMEM102 ATP7A CREB3L1 ARMH4 UBE2QL1 KIT EVX2 ATG13 INSIG1 CA5A F3 COL20A1 EHD3 PLEKHD1 MCOLN3 PRDM2 EPS8L2 LRRC7 MRC1 GIMAP8 S100A5 TUBB4A CRAMP1 PRELP C8orf34 F2RL2 ZNF536 ITIH2 SAMD9 ELP4 TNRC18 FRZB HCN4 TNS4 IL16 FRYL RASGEF1A TKTL1 HOXC13 GLIS3 C2CD2 DENND6B MYPN NEUROD2 CPNE5 ALDOC SP7 LST1 GP1BA NIM1K MYLK3 IL23A TFE3 NR5A2 KCNK18 APOLD1 ART4 RNF135 ULBP1 LOC122513141 ISM2 LCN15 EPHA4 PHF21A ADAMTS1 ANKDD1B ZAN HID1 NCKAP1L ZNF219 SLC6A13 FHIP1A NECTIN4 SSC5D BCHE ITPKC SLC17A9 WHAMM TRIM69 TMEM177 PRSS33 CD101 BRSK1 ST6GALNAC1 ZBTB38 RREB1 F8 EFHC2 NLRC4 VIRMA GPR179 FOSL1 CFAP43 ARHGAP4 MYL11 TSKS HOXC8 BCL7C DAND5 DLX2 TENT5A ASB5 TMEM217 SLC19A3 TSHR LRRN2 TRIM29 LRIT3 PPP1R3B PRDM16 ARHGAP44 BTG1 TBX19 NPTX2 LAG3 SCN11A GARIN2 BRD4 ITGAM NFKB1 CHD9NB GDF15 TNNI2 SHC1 NPTX1 INHBE JUP F11 ITGAL GCNT1 LAMA2 C5orf63 PLXNA2 CHML C9orf43 DDIT4L ABCC11 LRP2 TEX46 ATOSB PRSS3 LGALSL WHRN CDKN1C HSPA1B RORC SCARA3 LAX1 SEMA7A MYOM3 VLDLR VGLL3 CCDC17 LY6G6C KCNJ11 PARP3 BST1 CEMIP LRRN4CL SMYD1 MKX PHF2 ATF7IP EP300 CORO1A SYT6 TMEM145 SYT17 ADORA1 FOXF1 CR2 PRPH2 ZBTB6 ALDOB S1PR3 CTDSPL SPMIP4 FOXL1 COPZ2 HHEX HMOX1 MGAT3 KLF11 TUBA4A TADA1 CILP CIDEC TREML2 CTSS ST6GALNAC6 NDUFC1 ZNF239 TSPAN2 AVIL DNAJB13 WBP2NL FHL3 IL1RAP CDKN2C UMODL1 KCNJ4 TLX2 H2BC6 VAX1 KDM5B TMEM52 MEX3B SACK1F RPGRIP1 FZD8 CBX8 MIDEAS SESTD1 AMT LMNA CRYBG1 MEIG1 FGD1 ELMO2 CCDC170 ZNF704 CYP27A1 HUNK HDAC11 SHISA2 HSPB8 CDYL2 ADAM22 IQSEC3 IRAG2 IMPG2 WAS SLC7A2 RGS11 RGS3 KRT28 ERC1 HCAR1 ENPP5 LTBP1 DENND2D VWCE CACNG8 HARBI1 ANO9 ZNF516 BEST2 ZFP36L1 SPTSSA HES1 SNX10 LIMCH1 CLDN7 CD40 MAPK4 GPC4 ZSCAN26 KIF3C PLEKHG1 S1PR5 ALPP ARHGEF4 KLHL15 PLSCR4 RAD51D TMTC2 SCN2B CCNJ LCP1 CFAP141 ITGA2 SLC1A1 COL17A1 LRP8 BTBD8 FGF8 PAG1 MOB3B STYK1 HPD KDM4F SCUBE2 ADGRG5 PRR33 CLVS2 SLC6A9 POLR2A RESF1 EVX1 NYNRIN SCN4A KLF10 JUNB RWDD2B NEB POMGNT2 SMIM45 LONRF1 PKIA ARHGEF33 GRHL1 GRK5 PRTG NPR1 FNDC11 MALT1 DUSP4 CNTNAP2 C1orf54 GANC FES DYSF CORO2A MPP4 FDXACB1 RADIL LRMDA GABRR1 GGT6 DOC2B LBX2 PLAC9 GGCX CERKL UST BGN ZNF296 DRC8 LRRIQ4 ADGRF4 RFXAP LPAR3 PEX6 PRSS12 KIAA0040 DNTT TZMP1 PRAC1 TGFBR2 GPD1 FRY KIAA2012 ARL3 NKD1 ANKRD33B BCL2L2-PABPN1 ZNF385A RDH14 SBK1 CASS4 SERPINE1 SLC26A2 KCNN4 INHBC ATP2A1 KCNG1 FGD6 MAP3K19 NSMAF ABCC12 SBNO2 ADAMTSL1 GRIN1 HELB SIPA1L2 CALCRL CEBPG CA4 ANXA11 RSPRY1 ANXA1 DTX4 SAXO4 IL11 SLC51A ZNF143 TAF12 GAD1 RFPL4B MIER1 EMILIN3 MUC1 EPHB3 GHR NUTM1 RAB39B AFAP1L2 CHD9 NHS HOXC10 KLKB1 CPA1 NUMA1 EYS DDX60L HNF4G SFN JPH1 GLYAT KSR2 UTS2B PCBP4 MANSC4 DNAJC5G CREBRF STAT5A TSPAN18 OTOA NUP210L GPR37 UNC5CL PTPN6 EEIG2 RD3 RASSF2 KAZN ECM1 KANK4 RDH12 BCL9L ANKRD29 SCNN1A SLC4A9 VDR NFAT5 GARIN5B PRKCQ CNPY1 VAMP5 SPSB4 ALOX15B PRKCH CATSPERE TIGD4 BEND4 RUNX2 TRIM68 GCNA NR5A1 SETD1B HOXA11 CLDN20 SYT7 CBX4 CPOX PAQR9 BTLA GLIS1 FLT3LG GATA4 RBM20 SERTAD1 SGSM1 SLC45A2 EVPL FBXW9 KLF12 FNDC7 ITIH3 TRIB2 FBXL8 PLIN4 NSMCE3 NAP1L3 FYN ZFHX3 MAN1C1 HAUS1 TBC1D2 HOOK1 HEATR4 FBXO8 ADGRB3 PRDM15 NETO2 CMYA5 MXD1 AOC2 GIPC2 TCF19 PROZ ESR2 POPDC2 IL1R1 ERO1B FITM2 SNCAIP PPP1R35 HIGD2B TNF ZFP1 DCST2 PRND H4C1 CLEC18B CSPG4 TAC3 LPAR5 HOXD11 FBRS KRT8 RSPO2 TMEM87B MOK CNFN CD2 IGF2 PCGF1 BCAS4 WWC1 ENO3 ASPRV1 ZBTB4 GNG3 FCGBP ELAPOR1 CDCA7L CFAP46 ASAP2 NCR3 LGSN TTC32 CPA4 CDR2L GFI1 PALMD CD300A C6orf132 SLC9B2 VASH1 MMP17 TMEM40 CUBN GUCY1B1 TMEM184A TTLL6 ADA2 AKNA GOLGA8R TTC23L C16orf54 DHRS2 HEXIM1 CCDC69 MGAM2 INTU GRM1 LTA DAPP1 ANKRD34A PMEPA1 PHF11 SAXO1 TMEM87A SLU7 PIK3CB CAPG SAMD5 SYT12 AMBRA1 HEYL NBPF19 TRPV4 ARHGAP23 ID4 ZNF843 FIBCD1 LNP1 H2BC14 KIF13B SLC39A4 EZHIP PHF24 EFNA1 PTPN22 DLX6 IGDCC4 DSG3 GNE ITGA1 ASF1A RNF144A UQCRHL CILK1 TMEM187 TLCD4 VGLL4 SLC1A4 PRRX2 ARHGEF26 CRYAB C1orf115 C14orf132 RNF207 MMP15 CHAC1 ZFHX2 SLTM BTN1A1 FAM194C PLAC8L1 SPAG6 DACT1 SH2D6 PDLIM2 EMP2 ABTB3 LYPD6 TET1 CACNA1I ABCC9 AXL MTMR11 CCDC110 TAF7L NKX2-1 SYT15 CKM BRF1 TMEM108 DCAF10 RHBDD3 GADD45G PKD1L3 BKGD ZNF467 PLA2G4C CCNP TMCC3 HEMGN TRAF3IP2 BTBD3 ZNF287 ADAMTS15 LOC400499 CDH5 FMN1 TMED6 JDP2 TSPAN1 ABLIM3 DLX5 ATAD3C NKX3-1 MGAM POU3F1 ZNF425 PLEKHM2 ZMYND8 MRAP2 CYBRD1 LYPD6B OTX2 TTC39B PTAFR IFFO2 SOX18 TXNL1 LBH GCSAM VIL1 GPR142 TRIB3 FOXD3 MCF2 ARMCX4 LCK NOS2 UROC1 LEFTY2 BACC1 ASB15 PHETA2 CRYGD FAM156A TGFB1 C7orf33 ALPK3 RAB13 CIART OLFML2A PPP1R14C SCG5 TMEM169 AJM1 IGSF3 CERT1 PRSS21 BOLL BNC2 NPAS3 TIMP3 TRPV2 MKRN2 DNAI4 AHRR ZNF750 HSPA12A BBS4 P2RX3 PDE6G EFCAB12 ZNF654 RTL9 CAPN8 CFAP95 HORMAD1 BIRC3 CTCFL NHLH1 LOC728743 SFRP1 GPSM1 BAMBI HEATR9 ST8SIA5 SYNGAP1 NCALD RBM11 ZFP69 B3GAT2 CD38 SPOCK2 SKAP1 CHST9 CDKN1B SLCO2A1 MCOLN2 CRB1 TAPT1 HLA-F COX20 MYB TEX19 FA2H CFLAR MBP GRIN2B ADGRD2 CHD3 ARL4A CNBD2 BCL2A1 C9orf72 NPR2 SNPH COX18 STON1 CD200R1 EGFR TMEM41A NSUN6 RNF151 ZNF75D TSPAN15 GPX8 H4C2 CCDC116 TBX21 CAMK4 TBCC PITX1 ARRDC4 PNLDC1 MYOZ3 ZNF827 FAM120AOS ZNF487 GGT5 CTSK SHBG PRR35 SMOC1 LZTS1 ZSCAN5C TTC9 PRR5 VSTM4 KLHL36 EDNRA MAPK11 COL9A3 FGD2 ZBTB7B FILIP1L ANKRD40CL MYLIP CRTC2 NKX2-5 DNAH2 ZMYM3 EGR1 FOXA1 PRCC PITX2 SCD5 ARL4C GATA3 TMEM37 FOXH1 TTLL1 NIPAL1 FOXJ1 ENTPD1 LY6G5C DRC11L ALX4 BCL6 SUSD5 SLC26A7 PINLYP GCM1 SLC35G6 C3AR1 LEFTY1 OPTC C1S SLC38A5 TMEM170B SGK2 RAB29 ISLR2 IL32 ANKRD34B DNAJC2 DIRAS1 BCL6B H4C9 M1AP FZD5 BMF RNASEL COL1A2 ERBB3 SPMIP3 EGR2 RARRES2 RIN2 STUM TFAP2C LOXL3 TEC SERTM1 NOTCH4 GUCY2D IFITM10 ABI3BP ITPKB SP6 SUSD4 PPP1R18 PEAR1 VSIG10L APOM PLPPR4 REM2 SAMD12 SHC4 FADS2 NFE2 TBC1D10C KIAA0825 C2orf78 PTER DNAJB1 MYO1A TMEM220 FUT8 TRARG1 PIANP SLC2A4 RNF182 CHRNE EGFL8 FOS LHFPL4 PHACTR3 ALOX15 PIWIL2 PXT1 C1orf185 RAB3IP GLCE ARID1A TCEAL9 LDLRAP1 DNAH10 EFCAB8 SGPL1 C1orf116 MGME1 SPN SLC25A18 AXIN2 GNAO1 BHLHE40 RPRM CYP26A1 SEPTIN4 ADCY10 DLG2 EVA1A TLX1 HEY1 ARRDC3 LIN54 COLGALT2 SOX2 SHLD1 CELSR2 ZNF217 VPS54 ENO2 GPR156 ASGR1 HOXB4 NLRP9 ALLC RAPGEF5 HOXC11 EFHB KIAA0513 SMAD6 SH2D5 LPL ATP1A2 IGIP HK3 S100P TRIB1 HERC6 OTOG TTBK1 CATSPERT GRB7 CFP MLLT11 NEK7 MGARP ULBP3 KCTD12 IL17RC TRABD2A DTX3L AGAP5 HSPA1L MAPK10 VWA7 DCAF4L1 OLFML2B C14orf93 SLC12A9 CAPN3 SLC25A21 FOLR1 MEIOSIN FZD1 MYRFL KBTBD11 CHD2 MGAT5 CHRNB1 ZNF248 ADAM12 CNNM1 NOTUM NGFR BRS3 SLC16A3 BAIAP2L2 MICAL2 PNMA3 LRRC8A ZC3H12D DUSP10 C1orf162 LGALS1 OVGP1 GIP SMIM10L2A ST6GAL1 SYNPO2 CDON RUBCNL PCK1 TIGD3 POU2F3 MYOZ1 SLC25A34 TEK AOC3 ZNF764 SPOCK1 DNAH3 TRIM21 ACSL3 TRIM54 SCARA5 SRP19 SCN9A APOL4 ADPRM AGBL3 INSRR QPCT SYT11 TIGD2 LYSMD4 PEX11A GNMT KCND1 MAT2B PRKCG CPA2 ASNS PEG10 RELL1 DEDD RAPGEFL1 SCAND3 B3GAT1 CCDC106 MKRN2OS ZNF398 ZNF281 RARG EDA CTH MSH4 MYO7B GALR2 PRSS35 CDKN2D TAS1R1 NCF1 SHC3 NTS TRIP6 IGSF6 LDB3 LRRTM4 RNASEK ITGA11 IL17RD SCRG1 TAPBPL PDCD1 ZFYVE26 PPFIBP2 SFTPB ELAVL2 SBSN IER5L RPS6KL1 FSD2 IRF6 BAHCC1 CD83 GAB3 TAF13 HOXD9 KLHL25 LHFPL6 PPP1R3A CIROP PLB1 USP31 C3orf62 MIXL1 FGF11 CORO2B FRMD8 SRMS PPARGC1A IPCEF1 MYH3 GRAMD1B MINDY1 DCLK2 PEAK3 DLL1 EPB41L4A ABCA12 CLN8 TRHDE PNMA5 ROR1 HAAO CLMP RUBCN SLITRK3 TF GARIN1B MAGEE1 ADGRF3 GPR19 PGBD5 TRIM52 RPRD2 ACBD5 NRXN3 HRH4 FGFBP3 SLC5A11 IL22RA1 PKLR EEPD1 RNF128 LMOD2 TNFSF11 CPA5 CDH24 BRINP3 AMZ1 VPREB3 TTC6 FAM50B KLHL13 SYT8 YPEL4 GJB1 GALNT12 KLHL3 DTX3 F13B PLAG1 HSPA6 CTAGE1 ZACN ZNF831 LINGO3 SALL1 IFT74 BSCL2 RNF152 KALRN TH SLCO5A1 CA2 ITGA10 SERPINF2 SLC2A3 MAP1B USP44 ENPP4 WIPF3 COQ10B PAX6 EFEMP1 STYXL2 ZNF705A GPR173 TENM4 SLC30A10 SLCO4C1 PRSS27 HS6ST1 FAM184B PAPLN B3GALT1 ITGA4 DEGS2 DBNDD1 LRRC66 S100A2 AFAP1 TRAM1L1 SEC31A KLHL35 GRIN3A PRCD FST DNAJA4 FNDC1 LTBP2 TMEM38A KCNH6 HOXD13 GARIN1A TWIST1 DLX1 CDKL4 TMTC1 ARHGAP20 PKNOX2 C1QTNF12 LCT PDK4 DDAH2 NR4A3 DHX29 KDM4E CYP1B1 MFHAS1 H1-0 DMP1 NKAPL MITF TMC2 PLCH2 CCDC88B RAB3IL1 SLC9B1 ARHGEF37 MAP1LC3C NANOS3 HOXB3 PIPOX MLC1 SRL NMUR1 GOLGA6A SMTNL2 RGCC MCHR1 PSME3IP1 PKD1L1 SLC7A11 COMMD3 CLP1 IRX6 SKIDA1 TFPI LRRC3 TLL2 STXBP6 BLNK TDRD1 DUSP13B LIMS2 ZIC1 RFX3 TAGLN MECOM TRANK1 OSR1 AP3M2 CABP4 IL12RB2 XYLT1 COL16A1 TP53I3 ADCYAP1R1 MMRN2 RFTN2 REELD1 SNAP91 PLPP3 RHOD SH3GL3 SLC38A2 CD4 APOE TMEM117 NEXMIF MYOM2 UBA7 CNIH3 PMP22 ST14 RAB42 RGMB TRIM46 ZBTB41 VGF CDKN1A AMHR2 SCN2A NPW PROC ADAM19 C1orf21 MXRA8 ZFP14 COL11A2 DSG1 YPEL3 STARD4 RHOF MEGF11 TNFAIP3 EPHB6 FMO5 GPSM3 MMD RASGEF1B PIP5K1A EMILIN1 CCNA1 ZDHHC23 PSMC2 IL17RE BNIPL ANPEP H3C1 GRHL3 SNCG BCAS1 KLHDC8B TRPM2 P4HTM TRIM72 CHST2 PRRT2 MYLK4 MAP3K14 ARHGAP28 F2R CHDH MYO15A PARP9 MYC ELMO1 TFCP2L1 TG NT5DC3 EPHA10 NECTIN1 ITIH6 ZG16B TMEM74 PPP1R16B SLC29A2 S100A3 SEMA3D MYCBPAP NOS1AP GOLGA8N DRC1 FBXW4 WFIKKN2 AGER FOXJ2 SLC18B1 PTH1R KLHDC1 TMEM225B RAPSN H2BC3 CYP2U1 MPP3 CAGE1 ATG9B ZNF497 PKD2L1 CA14 REPIN1 GFRA3 ZNF449 FILIP1 ST6GALNAC3 BTK SHOX2 FAM107B HECTD2 TWF1 AGL TPBG CHRM5 FRMD4B POM121L2 SYK TNFRSF19 ST7 ZYG11A MOGAT2 DMD SUSD2 SMCO4 FER1L6 SPATA31G1 CNR2 KLHL14 ZNF488 S100A4 LRRC41 AQP4 MYBPC3 DPEP1 MANSC1 TSPYL2 ZNF185 PLEK MAP4K1 FBXO36 SOX15 ANKRD18B CARMIL1 ANKRD65 ISL1 GASK1A ERMARD PCYT1A ARHGAP31 RNF168 TBX3 ZNF532 TINCR LTC4S GRIK5 HOXD12 CACNA1F C12orf60 FZD4 DYNLT2 CLIC1 RAG1 SAP30L CCR4 RHCE WBP1 RUFY1 CD247 VSTM2L HOXB6 ARL4D SYNPO2L COASY SMIM10L2B VTCN1 ZNF785 AQP7 PICALM RHEBL1 LRRC20 CMTR2 UNCX ACVR1C CARD6 H3C11 ODAD3 CD70 PRSS8 CDHR4 OPN4 CLIP2 HOXC12 MMRN1
